Gene lists read by software from the paper's tables and supplementary files (Rummagene). Names were converted to human gene symbols, whatever the organism studied; row order is not kept.

Genes (43): AFG3L2, ALG10, ASAH1, ATN1, ATP13A2, ATP6V0A1, CACNA1A, CACNA2D2, CERS1, CHD2, CLN5, CLN6, CSTB, DHDDS, EPM2A, GBA1, GOSR2, GRN, HTT, IRF2BPL, KCNA2, KCNC1, KCTD7, LMNB2, MT-ATP6, NAXE, NEU1, NHLRC1, NUS1, PEX19, POLG, PRDM8, PRNP, RARS2, SACS, SCARB2, SCN8A, SEMA6B, SERPINI1, SLC7A6OS, STUB1, TBC1D24, TPP1
Column: EPD2-25-670-s001.docx-0-PME_Genes_with_20_reported_cases_in_literature_1

Paper: PMC10947580
